Gene lists read by software from the paper's tables and supplementary files (Rummagene). Names were converted to human gene symbols, whatever the organism studied; row order is not kept.

Genes (11): LBR DHCR24 HMGCR MSMO1 HSD17B7 SC5D DHCR7 NSDHL EBP LSS SQLE
Column: elife07999s003.docx-0-Gene
Caption: SYBR Master Mix (Applied Biosystems). The specific oligonucleotides for each transcript are shown in **Supplementary file 3**  Primer sequences for real-time PCR of genes in the cholesterol biosynthetic pathway.DOI: http://dx.doi.org/10.7554/eLife.07999.014

Paper: PMC4501332
